Paper: PMC13518996
Gene lists read by software from the paper's tables and supplementary files (Rummagene). Names were converted to human gene symbols, whatever the organism studied; row order is not kept.

Column: 41467_2026_76020_MOESM7_ESM.xlsx-TP53-gene
Genes (2331): SEC16A CREB3L3 OSR1 RASL11B HRAS S100A3 HEBP1 MACIR PKD2L1 ERICH1 KLHL20 TRIL SLC38A8 CEP72 SMARCD1 FAM219B UBQLNL VMA12 GCKR TSN SLC22A25 SYNGR2 HBZ NCEH1 SH3BP4 CIAO2A EIF4ENIF1 SLC35A2 MAG SELENOS AFF1 GAGE12G SLC66A2 ASB18 ARHGAP21 CAMKK2 GAGE2A KCNK9 CD9 VSIG8 RCE1 ANKHD1 ACAA2 ITM2C MRE11 ADGRB2 NKX2-8 GABRP CETP TMEM91 HS6ST2 RAB7A PLXNA1 PRADC1 NYAP1 DOHH MT-ATP8 ADAP1 LAMB3 FZD4 UBR5 GUCA1B WNK1 YME1L1 MAGEB4 FZD3 MIA SLC39A1 LSS BCORL1 CRHR1 DCAF8L1 ATOX1 TEDDM1 MDGA2 UBE2O PHKG1 UBR3 PDF SNAPC4 C11orf21 PROB1 RAB21 SPTLC1 BCS1L OR5AU1 DNAJA1 NCF2 RBFOX3 TNFAIP3 FNDC3B EXT2 AAR2 B4GALT6 INSM2 LDLRAD4 LILRA2 ADAMTSL5 SCAMP1 WWP2 SOX10 ARMC5 ZNF616 GSG1L PAIP2B RAB11FIP1 CPT1B LHX4 OBP2B FUT2 RHBDL1 KCND2 C1S DPPA4 TMCO1 SPMIP6 ANKRD26 MTCL1 HSPBAP1 ETNK1 LTAP1 RGS11 NTS CD22 NSD3 NTRK1 RIPOR2 OTOP2 JAM3 GABRG3 RRP15 HDAC7 ENPP2 SHOX TRPS1 LRRC37A RASIP1 TESC HRURF TMEM170B TMEM101 ACER3 USP11 INTS15 IGF2R PTPRCAP UBFD1 AMOTL1 PRF1 EEIG1 GRM4 MPZL2 CNNM1 MAGED4 PPARA ZNF672 ALG6 HAPLN3 OR56A1 PRMT8 KRTAP20-2 SCGB1D1 ZNF888 SYCN NADK2 HIF3A VRK1 ABHD6 NDUFB8 MRPS6 TBC1D20 AMPD1 NPR1 DDX47 SPAG9 FUT5 SPANXN3 MTMR10 IFNL3 TOP1 ETFBKMT RASL10A SRRD DSG2 TAF11L6 RAB24 ZFAT SPAG8 EPS8L2 PAN2 ZNF511-PRAP1 TMC4 LCE2B AGAP5 MED29 PLK3 PABPC1L FPGT-TNNI3K PIGM SLCO4A1 FOXE3 UBL4A PDCD1 SUPT20H FGD6 TMEM82 FBXO39 MTHFSD GPSM1 HS6ST3 PSMD2 KDM4B MAP3K14 DDN CEACAM3 ELAPOR1 DCAF12 FIGLA OR5AL1 TEKTL1 SSTR4 TTC39A MGARP CCT6A NOAZFP FYCO1 NPAS3 FHIP2A NTRK3 STYXL1 B4GALNT1 QARS1 ADGRG6 SLC25A23 GGTLC3 HGH1 ITPR2 EXOG HYAL3 PERCC1 TRIM59 C22orf31 IQUB CYP27B1 MADCAM1 TIGD1 ENTPD1 PC ALOX5 KRTAP5-6 SLX9 IFT57 CBX4 KRT4 LSM10 KRTAP13-3 HLA-DMB SIGLEC1 CRIM1 MBD1 B3GLCT RAC1 CSRP1 MYOM2 GDPGP1 SLC17A6 MAP3K3 PHKG2 GPAM THBS3 TMEM45A SIK3 ZNF83 DUSP16 A2ML1 GUSB SYPL1 AMER3 TES TSPAN7 KRABD3 GSTT4 SLC35F2 C1orf141 TMPPE RBMY1E HSPA1B GPX3 METTL25 HEPHL1 ZNF302 LOC128092249 IL11 TSPAN31 TFRC TMEM129 CCAR1 ARHGAP36 RIF1 B3GAT3 RECQL5 HFE KRTAP10-9 TCOF1 H1-7 RESF1 CACNA1H VWA5B1 PHIP WIF1 OR9Q2 ELK3 PHEX KCNS3 IRAK4 DCDC2C CD99 UFSP2 RASGRF2 CARS1 MRPL55 H4C16 LOXL1 CPD SLC1A2 SLC23A1 ATRNL1 PDK3 DNAJC22 KIF3B PDE8B RAB28 ERI2 MAPKAPK2 CREG2 SMO SLC5A1 CNGA4 INO80 MRPL11 LRRC37B WNK3 NSA2 BAIAP2 PYCR2 CENPX CACNA1A MSANTD5 PSMA1 MRPL23 SLC4A1 COL20A1 LYAR LOC127898563 ARPIN-AP3S2 LGR6 APOBEC3B ITPK1 SPTY2D1 OR52W1 PLCB4 TULP4 LNP1 ATP5MC2 EMC8 NSMCE4A RHOV HNF1A ZNF705D COL17A1 KCNH6 ATP4A KIAA0586 RCBTB1 COX5A ZNF584 POFUT2 ANAPC4 PAN3 NDUFS5 LARP7 COL21A1 ZNF699 GOLGA8O DEFB129 SLC25A40 MMGT1 KCNQ1 RAB9A PRR36 PLEKHM1 UMPS ZNF121 CMIP GAGE12D NPIPB12 ZNF488 SIRT3 PTGR3 SMARCA4 HBM SP8 GJC2 ATOSB LOC728743 ACCSL BAX ADCY7 RNF24 CKLF PLA2R1 HTT CKLF-CMTM1 GMPPA MAGEA10 PPP1R1A CCDC97 ELP2 GDF5 TMIGD2 POGLUT3 THEMIS2 PPFIA3 TBCK MT-ATP6 ZBTB8A NPIPA1 TMEM50B CASP9 GAGE1 TNFRSF12A CD8B2 FAM227B PASK WDR77 OLFML2A VTI1A PSME4 BRMS1L SPDYA ZDHHC11B RUMY2 ARF1 CYP11B2 CCSER1 CBY1 PACSIN1 CEACAM16 APEH TRAM2 BSPH1 HRH2 SPRYD4 ECH1 PIGY CDH3 OR2S2 ZNF146 BACE1 TTC28 ATP6AP1 ZBTB24 CPSF4L MSTO1 CD3D DGKD GAGE2E FBLN7 STON1-GTF2A1L MAGEA2 KDR FDPS ELFN2 ZNF236 XAGE2 BCL7A FAM193B TXNDC17 MEF2D KRT86 SYNPR LCE1D A3GALT2 OR10AC1 RALA LRIT1 GABRD MRPL15 ANO1 RARRES2 NCS1 LRCH2 LRRC41 KCNA6 NELFB C19orf67 NOLC1 ACTR1B LOC128092248 SELENOF CXCL5 SAMD8 HS6ST1 PICK1 SCART1 CEP76 ZNF529 MCRS1 TMEM9B DDO GTF2IRD2B HS3ST6 ATOH8 MED31 PROCR UPF3A PIGP NRK CLDN15 OR4Q3 UTP15 PI4K2B RBAK-RBAKDN SLC39A11 AKIRIN2 KRT15 UPK1B ZNF101 KBTBD6 AMPH PTDSS2 MID2 RASAL2 AQR XRCC3 RNF152 H2AC19 DNAJC18 TSPAN18 CHID1 OCIAD2 XPO5 GABRE LPCAT1 PAFAH2 ARL17B CLDN9 DUS4L-BCAP29 NECTIN4 TXLNA GOLGA8R AP5B1 CYP17A1 LILRA4 ACAD10 RAI14 DLG2 SELENOP SMC5 NSMAF UNCX TMEM176A UAP1L1 LIPT1 PSRC1 ANGPTL8 TLDC2 MMP23B TIPE3 RUNX1T1 FPGT TBC1D8 PHLDA3 ZNF677 IFFO1 HAO2 PPP1R18 MYCL POU5F1 EID3 CYP24A1 LAMTOR5 MIDN EPHB2 PLXNB1 GABRQ GGT7 COX11 LGALS4 CFAP74 SLURP1 CD79A CFAP99 NDOR1 CABIN1 CHST14 PADI6 PADI1 CCDC86 SLC50A1 AP1G1 RNF103-CHMP3 CWH43 RPH3AL PTGR2 ARHGAP44 GPD1L FEZF1 MT1X MT1A ADORA2B TOP1MT ARX SGCG DDT VWDE GAGE12C NOSTRIN RECQL4 ITGA9 TSGA10IP USP17L4 TTLL1 OR51I1 CDH16 TCP11X1 ASB2 LY6G6C KRT36 ARMC12 MRPL58 TRPM5 UBAP1 ATP8B3 VSIG10L2 TAGLN CA8 BCL2L13 CRYBB3 ATP5PD YIPF3 KRTAP9-4 CALM3 CYP21A2 ISLR2 DUSP6 LPCAT3 DNPEP CD40LG SCN4B SOX9 SELENOM RAB3D NDUFA3 TRAPPC3 UPK3BL1 SPATA33 EFHB CASC3 MNT EFNA3 TCIRG1 MCRIP1 GALT RIPPLY3 APOC2 RCN1 ZC3H12C LGALS9C SLC25A2 TRAPPC13 OR10A6 MAP3K15 TRIM6 SMG1 MAP3K11 CEP126 ACTRT3 GNB4 TMEM132A DPY19L3 RAX SP110 XPO7 SEZ6 UCMA EVX1 IL27 CHDH CCDC88B RHOD UVSSA RANBP3 SLC13A5 PLA2G2E HMGCS1 IL17RA PTBP3 TVP23C-CDRT4 NOXA1 NPL ARSK PTPN12 GZF1 ZNF469 DHCR7 KLHDC8B ST6GAL2 MRTO4 VPS52 PAPSS1 SYT10 SIRPG KRTAP6-3 ATP5F1B PXK WFDC5 DLAT NETO2 INTS3 FANCI ZFY DRC1 ATP1A1 LY6G5B GLS SMDT1 MTPAP AFDN ZNF621 NRSN2 RHO ZDHHC17 BBS2 TAF11L13 ACTC1 CRYBG3 CNIH4 ZHX3 SMIM10L2A CBX2 ADAMTSL3 LYSET TSPOAP1 ANKZF1 P4HB TDRD9 ULK1 ARHGAP28 ZNF528 HINT1 MRPS23 FGF3 NHLRC4 ZMYND12 PKD2 GNPTG MFAP3 NLRP1 SYCP2 FMN1 SOCS3 PRR19 C6orf132 CAST DPH1 EIF4E1B EMILIN3 MYO18A HSPB9 PEG3 GET3 CIP2A CEBPA HSPA2 SHISAL2A SPRR1A ASGR1 ZCCHC14 DNAH8 DEFB4A NBPF1 ENOPH1 RBFOX1 EIF4E3 EMP1 CALML6 AMZ1 ZNF544 OR5BS1 OSBP2 CBX8 SCCPDH PEDS1 CHRDL2 STAG1 PILRA ECSCR PRRX2 ZNF502 ITIH1 RUNX1 SYNJ2BP CD33 EDRF1 DENND10 POGLUT2 PCM1 SDK1 ATOH7 TMEM232 PANK1 IPO8 ANKRD65 CCDC181 CCDC78 S100A8 RDH10 TSNARE1 GPSM3 ARMCX5 CAPN10 GOT1L1 MAPK1IP1L DNASE1L2 ECHS1 ACBD4 OR3A1 CIT GAPDH NETO1 RPUSD1 COX6A1 SMIM29 CRYBA2 TVP23C GNG4 SPATA31D1 DNAJC6 TMEM88 S100A4 TMEM205 SCGB2B2 SHKBP1 APOC4 KLK3 MYL9 HES2 XRCC6 KCTD21 IL17RD PTPRU PIP4P2 TRPT1 OR8K5 LSM5 TMEM267 ELOVL7 HTN1 PAG1 CDKL5 SERF2 INSM1 ABHD17C SHFL RRP12 OR2AJ1 AQP12B RNF183 BATF ZNF525 PRSS3 ZCCHC2 POLH PCSK7 RWDD2B NPAS2 CDH7 ECD ANGEL1 LIMD1 PPP1CC SCAMP2 POPDC1 MARCHF8 CASP8AP2 GSDME DIDO1 NMUR1 SMPD4 ZNF558 SLC39A3 SNAP29 NOL3 PAEP OSGIN1 IFT74 NLK AANAT RPP38 VAC14 CIMAP1D SLC39A14 ZBTB37 EN2 ATP6V0C ABHD14A-ACY1 NID2 C19orf73 PRKCD RBM45 C1orf87 FAR1 KCTD16 SIGLEC6 RNF130 NXPH4 CYP1A1 PDE1B LARP6 PEX39 ZNF470 TSKU STX4 JADE2 NUMB KLK15 TPM2 MPG PTPN20 STARD3 TNS4 PTGS2 GPR83 CXorf58 TMEM234 ARPC2 NCMAP PRPH MRPS5 PTP4A1 ARL17A RFX1 GSTZ1 SCO2 FAT3 PXDC1 ZIM2 ZSWIM6 L1CAM RTF2 ZNG1A TMLHE OR6B2 ZFP3 CERCAM TRPC1 MSMB CCDC116 GMPR ALAS1 ARIH2 KCNJ1 ZNF460 GOLPH3L PLAT DCDC1 RBP4 TSPAN4 AKT1 ZNRF2 ZNRF4 SERPINA12 GGT1 C16orf82 MARS1 TRIM9 SLC12A9 DHDDS NLN NPC1L1 ACP5 CNPY2 MYPN VMO1 CCRL2 ENO3 ITGB1BP2 ALDH1A2 EPO SFTPD DCAF16 TMEM187 SYN1 MRPL27 MPZ SACK1E ZBTB48 VAPA KLHL21 STING1 ACBD7 C2CD3 ERP29 RTL10 EIF2D PRR13 OTULIN APPBP2 OR51A2 DENND2D ISY1-RAB43 ZNF142 PDLIM3 RIPPLY1 SLC1A4 HTATSF1 LPAR3 ALDH2 VTCN1 MYT1 PAX4 FBXL7 ACOX3 TAF11L5 IRF2BPL MRPS22 THAP9 DCP1A DOP1B RNF103 HMX1 SENP2 SYTL3 GAGE12J ST3GAL2 C18orf63 ARHGAP42 CCDC92B ATXN7L3B NWD2 CHMP4C SEC14L1 PSME1 SAP30BP CAMKK1 CASK SENP5 MRPL33 NUDT11 FLRT2 HAUS3 LIAS SLC7A1 CARMIL3 ISY1 WEE1 H3C6 PRODH2 RNASE12 SLC13A2 COCH VPS35 PAF1 CCN5 KLHL32 SLC25A10 PPFIA2 PRPF19 FREY1 DSEL ADA2 ACTR5 STYX DIRAS3 RBFOX2 P2RX2 GLOD4 SLAIN2 MAGI3 EVPL STARD10 SLC26A6 FOXH1 KRTAP9-8 POFUT4 HACL1 TRPM3 NBPF9 LRRC56 CCDC166 ZBP1 SKP2 SLC26A7 C1orf21 DUSP29 SGK1 OFD1 KCNMB1 TIFAB CHRNE MSL1 PCYT1A FOXJ1 VOPP1 MPC1L STH OR2Z1 C17orf100 DDX43 UGT1A1 EIF3K APBB3 ZNF716 SACK1C STAM2 UPK3BL2 THAP10 GCSAML DDB1 RIC8B CLPB GOLGA8K ATP6V0A2 STK35 EDN1 TMEM59 UBE2M TMEM126B AKTIP CXXC5 ARHGEF7 TMEM45B FBXO41 KCTD14 TWIST2 TAF11L3 RETREG1 NAA80 ALDH3A2 KCNMA1 RTN4R CCDC127 FOXI2 ZNF727 ADCY3 NUPR1 TEX2 EPS8L3 ICOSLG POU2F2 UBXN11 ZBTB21 H2BN1 CDH23 FCAR USP5 HS3ST3A1 SERPINA1 SPANXC FTHL17 ZNF10 GNAT2 MYOCOS NCOA6 CCDC33 AK7 CYSRT1 PDYN USP26 SATB1 KDM5C ASXL2 TCEANC CARM1 DLG3 AFAP1L2 CCKAR ADAMTS3 DUSP3 CRAT TNS1 H3-4 H1-10 CD2 HRH3 ATP6V1E2 OR5AN1 SEMA5A CGB5 ADSS1 SPMAP2 KCNT1 KIAA0513 SERPINB13 ING2 DERPC TTC19 NR4A3 SFXN3 FOXN1 IP6K3 RCOR3 ELF4 ST6GALNAC2 BSX ARCN1 ACTG1 PKDCC CDK3 HACD2 BHLHE23 PET100 PPFIA4 CHTF8 PAPLN LEUTX ALPG TAP1 PKN3 COX19 NDUFAF8 SYT8 CRISPLD1 MTNR1B KBTBD7 KRTAP21-3 CLCNKA LCN9 ASXL3 SARM1 PFN3 DDX19B IST1 HMGB3 KRT71 CAMK2G DMRTC1B SDSL NARS2 VIPAS39 HTR7 HAAO ZDHHC13 TNFRSF14 RGS17 VWA1 RENBP SLC37A2 PGPEP1 ZFPM2 RHAG ZXDC AP4E1 CST6 VWA8 WDR25 EPAS1 S100A16 JAKMIP3 COPG2 TKT MYRF UBR4 C2orf92 DHX37 FAM110C ELAVL1 PEDS1-UBE2V1 COA8 FBXW11 SPATA22 TRABD2B STRN4 TBC1D2B HSPA12B THAP12 AFG3L2 MROH2A ACSBG1 ADIG ITGB2 PTGDS GULP1 SLC26A1 BEAN1 COQ8B DCUN1D2 DNASE1L1 LIME1 TMEM89 TEKT2 SLC33A1 TIMM23B LGALS12 C16orf46 CPNE9 GRM2 SPRR4 FGGY RHPN1 UBE4A STXBP6 HSP90AA1 DNAJC2 TMSB10 PNRC1 KRTAP13-1 RITA1 ELAVL4 ATR UAP1 GREM1 ARHGEF4 URGCP-MRPS24 ESCO2 DRD5 AMPD3 SAMD14 KCNJ3 KALRN F8A2 ILK SART1 EGFL8 LLGL1 TRAM1L1 RPS9 SNRNP25 RTF1 TRIM62 CHRAC1 ZFP30 PELI1 SC5D XRCC1 CRTAC1 FBXW10B NLGN3 PFKFB2 PABIR2 TMIGD1 MPP3 GAGE12H FNDC11 F2RL2 PGAM1 REEP2 MAGEA6 TDRD12 ERF MYSM1 ADRB2 UGT2B7 TMED5 CCL22 LCN10 DMAC2 MCM7 PRSS54 NR2C2 TNS2 CHST3 TYW1B FAIM2 ZGLP1 SHOC1 TXNL1 SESTD1 ADHFE1 TTC29 COL2A1 TPSAB1 LDB1 UBTD2 ZC3H11D RNF6 AGTRAP CENPP SLC47A1 ANAPC11 GTF2E1 FHIT PSG6 TLCD3A BAG5 USHBP1 UBE2D2 TMEM175 SRRM2 NUCLEOLIN STRC LEP FOSL1 TBCC ATP11A CABP7 TADA2A TKFC PANO1 SYBU MXRA5 RAP1GDS1 DNAJC25 ASS1 RPL26L1 VWF MAPK9 ZNF581 NEMP2 GTF2F1 ATF7-NPFF TSPAN3 PRR18 PAPPA2 SOD1 JMJD7-PLA2G4B KDELR3 WWC1 GRTP1 ABHD15 SYT7 FOXE1 PHF20L1 PDZD4 ZNF784 PALM3 YAP1 MAF1 DEAF1 DDX28 ST3GAL6 SLC29A2 PRKACG NECTIN2 AKAP12 GOLM2 SNIP1 SUMO3 DGKZ CTAG1A ADCK1 BRD1 ARHGEF3 CAMK2D TMSB4Y PNP CSGALNACT2 LCE2C SPEGNB KRT20 JMJD1C SERTAD1 EDEM1 SF3B6 RNF139 TACC3 ELOF1 ARHGAP23 ITGB4 PLP2 PSTK ELOB MEIG1 DNAI3 RHBDL3 CYP4F22 C19orf44 NR1H2 TOP2B PHKA1 DCTN2 SPINK9 SUPT3H MRM2 HAMP SLC41A2 SFTPC STAR PPM1K SLC39A4 ACP4 XRCC5 CALCOCO2 SLC6A17 NANOG BCL2L12 OR52K2 GJB4 AKR1A1 PROK2 ZNF479 MROH6 RLBP1 PFKFB4 S100A14 SLFN11 MVB12A RPS6KA6 IMPDH1 CRYBB1 ZNF713 TEAD3 PABIR3 MIOS NOMO2 KREMEN2 DOC2A NOL8 CDC42EP3 CEND1 SLC27A4 DLK1 GOT1 IFNGR2 TPT1 TUBA8 LTBP3 ZNF260 PES1 PCDH19 ACACA H2AB3 WIPF3 RPL3L CRX PROP1 CMBL HPS4 PABPN1L LGALS9B NKX2-5 BCAP31 AVL9 ANKHD1-EIF4EBP3 TNRC6A NOL11 CCN6 PALMD ARHGEF19 CIART PSMD10 TMEM237 NXPH2 DRD4 SLC5A10 PCNT ZNF843 NFRKB AGAP9 NEU2 PCBP4 POLR1A CYB5R2 SLC34A3 OSBPL3 EPHB4 SGCD FOXM1 MFSD2A HERC5 TRIOBP NFIB CYB5B LOC128125816 ANKRD17 ZFHX2 FIGN OR11L1 SDC4 CEP89 WFDC10B ATG14 HOXC4 AK1 WNT10B RTL5 IGDCC3 SRMS TTC16 KRT82 RNF4 IKZF4 RANBP1 PIGQ OLFML2B LIM2 NUDT3 CSNK1D DAPK3 SLBP CDKN1B GPR108 CDC42BPA WWC3 TF FAHD2B TRMT5 UQCC6 PPP4R3A PTBP1 SLC4A1AP OTULINL DPP4 MMP20 HSBP1L1 CLN3 DECR1 BDH2 LRPPRC GOLGA8G SPACA5B SFT2D2 PIP4P1 PDS5A FBXO31 PPCS ENO2 AOC2 KDM7A KLRG2 RFLNA MRPL47 PDC AKR7A2 ANTXR1 RNF25 ZNF280A LARGE1 ARPIN HECTD2 ENKD1 PCNX3 TECPR2 VEZT SARDH EMC1 AKT1S1 SAA1 RASA3 NBPF15 CIB1 SMIM5 PSMD9 IFI30 MARCHF3 SPATA25 SLC5A5 DCAF1 VAV3 TBX20 RPS15 SLC15A1 SMAP1 AHRR CFAP299 PPME1 C8orf90 SPANXN2 ADORA3 ILDR2 ZNF254 WIPI2 GPT2 SCNN1G SYNGR1 RBMY1D NUTM2F CIB4 SGSM3 BRI3 LMTK3 TECPR1 COL6A2 BMPR1A LACC1 GABRA5 ATXN10 ATP13A1 TC2N CFAP43 MYBPC3 HAGH TTPAL DCUN1D3 POU4F3 MATN3 ANK1 GLUD2 PPM1D MOCOS DTX3 MZB1 PPEF1 CBFA2T3 RAB2A TESK2 TRIB2 OR7D4 MYO1C HBS1L ZNF592 IRGC FSD2 SOCS2 SYDE2 ZNF423 HTR1F CCKBR CASP4 SPANXA1 CDC42EP1 EIF2B3 SOX13 NCKIPSD TMEM183A SLC25A28 TMEM54 PDHA1 STPG3 RGS3 POLD1 SMIM22 ALKBH3 CEMIP ATP8A1 IKZF5 DTWD2 SH3TC2 ASAP2 GPR78 COL9A3 KDM6A INAFM1 FSHR ACADSB RAMAC ANP32A B3GNT8 MSANTD4 TCF12 CCDC61 LAMP1 ZNF154 HOXA3 DHX58 BRDT PSG4 DDX31 ANKRD28 USP42 XYLB MARCHF2 NFIX ABCD4 GARIN5B RASD2 VWA5B2 BEND6 PRSS22 TANC1 AUNIP MRPL40 BRD9 FBP1 LRCH3 SPEG SLC16A3 FAM86B1 RNF138 CHD6 NMB UBE2S GCHFR IL17B GNG13 APOBEC3C TCAF2 METTL6 MEPE MMP1 KRT7 MAP4K3 CGB7 LEFTY1 FCN2 HRNR PCBD2 NUTF2 TSPO TDRP SIX2 GPAA1 HGSNAT ORAI3 NDUFA9 PFN4 RPL28 NLRX1 NIFK CKMT2 CCDC92 ENTR1 ARHGAP30 NDUFB1 AGAP1 CD300LD SLC8A3 ATG16L2 RHOBTB2 PHB2 PTGES DNAJA3 KIF3C TMEM86B JMJD7 SPMAP1 GPRC5B SEC14L6 MAFF LLPH GPR132 TUBA1C EEF1G COPE TBX10 ELP3 PTPRR L3MBTL1 IVNS1ABP RAB10 SUGP1 SLC1A5 TAF11L4 FASN SLC24A1 XAGE1A ABCA1 DPRX NUP210 SAFB2 NDUFA12 ANKRD36 TMEM132D CLNK TMC8 YKT6 CYB561 MEFV RDX NFE2L1 BARX2 STAB2 FAM86B2 SEMA4C MRPL13 ZDHHC11 GPR37L1 SYDE1 NBPF20 LONP1 MBOAT7 DNAJB14 HNRNPUL2 OR2T35 SMG7 DRAM2 TGIF2-RAB5IF CENPI AEBP1 SH3PXD2A PIPOX ADRB1 HPGDS PTPRH HOXD13 LAPTM4B POLE3 GDF6 CATSPERQ SHISA8 ZFTRAF1 TOLLIP NDUFS7 LNX2 PDK4 POLN MCF2L2 UPK3A MYL3 AHSP APTX MDN1 EEF1A2 ZNF28 ZNF326 AKAP17A SCFD2 UBE2D1 SH3GLB2 TMEM95 KLHL8 ZNF566 SPMIP1 FMO5 SEMA5B TLE5 ZNF600 SFMBT1 AJAP1 MELTF NUP160 GPALPP1 USP19 PYURF SLC25A35 TTC7B RNF168 ELOVL6 SHISA4 FAM184B PRTG UNC50 LY9 VSIR CHST2 CWF19L1 PIAS2 NRN1 CT47B1 SNAP25 SFRP5 KCNF1 DNAJC25-GNG10 LRRC58 ANKRD16 C1QTNF9B NCOA1 ARHGEF12 GPR143 KNOP1 ACSF2 CETN3 PTN DNAJC16 ZNF408 ZFP91 HES3 EML1 KCNK1 FMC1-LUC7L2 EPHX4 ENDOG SNCAIP ADGRA2 PMM2 SHANK1 RTL8C HOXB7 RPAP2 LRRN2 CIAPIN1 KCNMB2 LOC122539214 NUDT14 ANOS1 DEGS1 GPA33 INPP5E DLGAP5 BUB1B-PAK6 HSDL2 CLPSL2 JRK ZBTB47 SLC5A4 DOCK5 SLC44A1 POU2AF1 GLDN IL12RB1 INSR PYGO2 KLF1 PRKAR2B CRB2 LY6G6D BTRC HTN3 DGCR6L PLAAT2 QTGAL HIGD2A MTCH1 ANXA5 KSR1 PCMTD1 CYGB RIPK3 NOL10 ABAT DNAJC7 CATSPERZ RUMY1 COA5 GLB1 AMFR FOXL3 CHST12 RASGRP4 HAS1 RNPS1 NUDT22 LOC128125818 TNFRSF1B GNS SHLD3 CNNM3 SCP2 IL17C OSM ONECUT3 PRAMEF26 JPH2 LIX1 CDS1 MSX2 CCDC89 RBM33 CLMB RNF34 ITIH4 RAB38 UGT1A4 MLLT11 ZNF555 PATE2 DOCK6 H2BC12 PGS1 ZSWIM5 MMP17 CCR3 ALKBH8 LRRC61 PPIAL4F MNX1 MUTYH ART3 DCAF4 GNPNAT1 GPR35 TMEM225B AP1AR FAAH2 SS18L1 LRRC74A NFKBIL1 C20orf204 CRYAA DHODH MSANTD3 TSGA13 ESX1 MTFR1 ANKRD13D LRRC26 C1orf210 NFKBIB TBC1D25 PLD2 RNASE7 ARHGDIG NUDT21 KCNMB4 S100A6 ZNF585A RMND5B PWWP2A ZNF70 C11orf68 HELT OXSM HCN3 APELA SERP2 FGF4 MYLK2 NUP133 GLIPR2 XCR1 OBI1 PCBP2 NUDT1 YTHDF3 TNNT2 FABP5 CNOT12 ZMYM2 OR52K1 FXR1 GPR174 ADAM2 CEP19 DCUN1D5 ZNF319 CLCN2 GAGE12E GRAPL GRK1 TBC1D13 GRK5 FNBP1L TCAP HIP1 TIGD7 SOCS7 F12 SLC25A19 CCL17 ZNF232 TREML1 C1QTNF5 IQCC OR1A1 LIG1 CRABP2 KCNG2 FAM167B FAHD2A ARHGEF40 C2orf76 ASB3 PNLDC1 TEX11 DSPP RUFY4 BCL10 GNG14 PLXDC2 SPRY2 CHLSN CHD5 RIGI CDC42 CALCB TMEM204 PPP2CA CSNK1G2 ZNF763 EFCAB6 BMP8B IL17RB SH3BGRL3 DLD ZNF468 RIMBP3B KIR2DS4 RAB32 IGSF9 PRKD3 PFN1 C19orf18 SECTM1 BST2 NTMT2 LPAR1 RER1 TNKS2 FMC1 HDAC1 BBS1 PHACTR1 MATCAP1 CIBAR1 GLUD1 TESMIN SEMA4G SETD7 SEPTIN6 SLC6A18 ATM VASN SPRY1 CTSZ FBXL13 AOX1 LNX1 LTF MTG2 CRYL1 HYPK NMT1 ACOX1 CCNA2 GPD1 TMEM41B ARHGEF5 TKTL1 EFEMP2 MEIKIN BCR KRTAP9-3 ITPKA LOC122455340 GIPC3 GALNTL5 EFCAB13 TCEA2 COX8C CELSR3 RORC POMZP3 PA2G4 NAT10 CFHR4 MAMSTR PSORS1C2 GPIHBP1 TNRC18 FAF2 RRP8 RNF122 ADAMTS15 HORMAD1 AKR1B10 WFIKKN1 CAMKV GTPBP3 BAIAP3 SOST FRS3 TFF2 KLHL1 APBA3 PRRT4 XAGE5 PRR23A KHSRP TTC23 TGFB2 NPFFR1 ARL2BP RAB11FIP4 IFNLR1 ZKSCAN2 GREB1L CYB5A DBNL ABITRAM IL20RB PRH2 RBM38 POLQ OSBPL6 ATP5MJ BEX4 UPF2 PPP1R36 TUBD1 ZNF80 CARS2 SH2D1B SPCS3 HEXB TSLIG1 TOMM70 CACNA1S NEDD4L GAGE13 CATSPERD MMP24OS ARG2 ELOVL3 FNIP1 SCN2B IFIT1 INPP5J TAF11L2 IFNA14 CBX6 CRYBB2 MBNL2 ZNRF3 MTSS2 TRIM29 ZNF217 PHACTR2 SYNJ2BP-COX16 NFKBIZ PRR5 CLTRN AUTS2 GAGE10 DENND2B KYAT1 CYP4F3 ATP1B1 ENO1 CRTC3 STX11 VWA7 CXorf66 IPO13 OST4 TMX4 RNF121 QRICH1 SMIM32 CA5B RBMY1F IL19 SOX17 SH3D19 PILRB FAM76A RBBP7 CDK9 ZNF700 GRAMD2B CYP4F8 EHD4 CIROP LPP CHRNG KCTD2 FOXB1 SPANXN5 ACTN4 VAT1 CXorf49C

Column: 41467_2026_76020_MOESM10_ESM.xlsx-Fig_3c-Average_C_T_G_A_edits; 41467_2026_76020_MOESM10_ESM.xlsx-Sup_Fig_11j-Unnamed_0; 41467_2026_76020_MOESM10_ESM.xlsx-Sup_Fig_12d-Unnamed_0; 41467_2026_76020_MOESM10_ESM.xlsx-Sup_Fig_12g-Unnamed_0
Genes (11): C2 C3 C12orf57 C6 C4A PLAC8 C7 BBS9 C5 C9 SUPT20H

Column: 41467_2026_76020_MOESM10_ESM.xlsx-Fig_3l-Frequencies
Genes (9): WHR1 MSH5 SLC25A5 SUPT20H CD27 TWF1 C4A C5 C2

Column: 41467_2026_76020_MOESM10_ESM.xlsx-Sup_Fig_16d-Unnamed_0
Genes (8): C12orf57 GPANK1 C7 C3 C6 SEMA4D C9 CD4
